Paper: PMC8573195
Gene lists read by software from the paper's tables and supplementary files (Rummagene). Names were converted to human gene symbols, whatever the organism studied; row order is not kept.

Column: fbioe-09-650178.nxml--Unnamed_2
Caption: five families were C3H (8.6%), SET (8.6%), GNAT (7.98%), SNF2 (7.1%), and MYB (5.9%) (**Table 3**)  List of transcription factors (TFs)DDTE2F-DPFHAG2-likeGNATHBHMGHSFIWS1JumonjiLIMMBF1MED6MED7mTERFMYBOrphans
Genes (9): DDT, EDF1, GLYATL1, IL6, IWS1, MED6, MED7, MYB, PDLIM5
